Source: Rummagene, which extracts columns of genes from supplementary tables. Genes are given as human symbols even where the study used another organism, and not in the table's order.

Genes (49): AIMP2 APEX1 ATIC BOP1 BYSL C1QBP CCT3 CTPS1 CYC1 DNPH1 EBNA1BP2 EEF1E1 EIF3B HPRT1 HSD17B8 IARS1 IDH3A LIMK2 MRPL12 MRPL3 MRPL9 MX1 NDUFB5 NHP2 NME1 NOLC1 NOP14 NOP16 NOP56 PAICS PFAS POLD2 POLR1C PPAT PRMT3 PSPH RRS1 SRM SSRP1 STAT3 SUPV3L1 TAX1BP3 TCP1 TMBIM6 TOMM40 TRA TRAP1 TUFM ZNF593
Column: 1471-2105-10-444.nxml--Gene
Caption: Table **6**  IRIS results for the MYC subnetwork including 55 genes directly connected to MYCHSPC111PPATPOLD2NOL5AZRP1NME1EBNA1BP2APEX1NDUFB5PSPHEEF1E1CTPSC1QBPSRMCCT3NOLC1JTV1TRAP1BOP1IARSEIF3S9PAICSRRS1RCLPOLR1CDKFZP564M182HPRT1C4orf9MRPL9LOC283537STAT3TUFMSUPV3L1MRPL3LIMK2ATP6VOD1MX1TOMM40CYC1NOLA2MRPL12TIP-1BYSLPFASZT86TRA@PRMT3MGC27165ATICHSD17B8SSRP1TEGTTCP1Cdna_flj30991IDH3A

Paper: PMC2813854
